Paper: PMC10272901
Gene lists read by software from the paper's tables and supplementary files (Rummagene). Names were converted to human gene symbols, whatever the organism studied; row order is not kept.

Column: AME2-6-230.pdf-4-disease_gene
Genes (18): ABCA1 ATP7B CAPN3 DMD FMR1 FXN GBA1 HEXA NF1 NF2 NPC1 OCRL PAH PRKN PSEN1 SOD1 TSC2 UBE3A
